Paper: PMC8505768
Gene lists read by software from the paper's tables and supplementary files (Rummagene). Names were converted to human gene symbols, whatever the organism studied; row order is not kept.

Column: Data_Sheet_1.docx-0-Gene
Caption: the biological function of S100A16 in GC cells. As shown in Figure 3D and **Supplementary Figure 1A**  Click here for additional data file
Genes (64): A2M, ACTBL2, ALB, APOA1, APOE, ATP5F1A, ATP5F1B, C3, C4A, CAPNS1, CARD18, CARMIL1, CCT5, CNR1, CNTRL, DDX21, DNAH10, DNAH3, DRP2, DSG1, DSP, ERF, EXD3, FLNA, H4C1, HNRNPU, HRNR, HSP90AB1, HSPA1A, HSPA9, JUP, KAT5, KCNIP4, KCTD3, KIAA2012, KLHL38, MAGEB3, MLEC, MSI2, MTFR1, MYH9, MYOZ2, NSD1, PELO, PMEPA1, POLE2, PRCP, PRSS1, PSMB1, PZP, RGS13, ROS1, S100A16, S100A8, SBSN, SERPINA1, SERPINC1, SERPINF2, SLC8A3, TJP2, TNRC6A, TUBB, ZNF184, ZNF280A
